Paper: PMC6676410
Source: Rummagene, which extracts columns of genes from supplementary tables. Genes are given as human symbols even where the study used another organism, and not in the table's order.

Column: ol-18-03-2907.nxml--Gene_name
Caption: These genes were subsequently subjected to stepwise multivariate Cox regression analysis. As illustrated in **Table II**  Seven prognostic genes significantly associated with overall survival in patients with breast cancerTMEM190lncRNA AL049749.1lncRNA AC123595.1TUBA3DLYVE1LILRB5CD209
Genes (5): TMEM190, TUBA3D, CD209, LILRB5, LYVE1
